Paper: PMC11103480
Source: Rummagene, which extracts columns of genes from supplementary tables. Genes are given as human symbols even where the study used another organism, and not in the table's order.

Column: main.nxml-Table_2-Target
Genes (5): AKT1, HIF1A, NOS2, NOS3, VEGFA

Column: mmc4.xlsx-基因degree_between_cc-Gene
Genes (136): ACE, ACLY, AKT1, ALK, AR, BAX, BCL2, BCL2L1, BMP4, CALM1, CASR, CCL2, CCR3, CCR6, CDKN2A, CHRNA7, CHUK, CNR1, CNR2, COL1A1, COL3A1, COMT, CRP, CRYAB, CX3CR1, CXCL8, CXCR3, CXCR4, CYP19A1, CYP1A1, DNMT1, EDNRA, EP300, EPAS1, EPHB4, ESR1, ESR2, FFAR4, FGF1, FGF2, FGFR1, FOS, FTO, FUT4, GJA1, GSK3B, HDAC1, HDAC2, HDAC4, HDAC7, HDAC8, HDAC9, HIF1A, HMGB1, HMOX1, ICAM1, IGF2, IGFBP3, IL10, IL1A, IL1B, IL6, IRF1, JUN, JUND, KCNMA1, KDM6B, KEAP1, KLF5, LOXL2, LOXL3, LPAR1, LY96, MAPK1, MAPK14, MIF, MMP1, MMP13, MMP14, MMP2, MMP3, MMP7, MMP9, MT-CO2, NAMPT, NCOA3, NFE2L2, NFKB1, NFKBIA, NLRP3, NOS2, NOS3, NOX4, NR1D1, OPRM1, P4HA1, PADI2, PADI4, PDPK1, PEPD, PGK1, PLAU, PLEC, PON1, POR, PPARG, PRKCD, PTEN, PTGER4, PTGES, PTGS1, PTGS2, RAC1, RELA, RORA, SERPINE1, SMAD3, SMO, SPHK1, SPHK2, SPP1, TGFB1, TGM2, TLR2, TLR4, TLR9, TNF, TP53, TRPA1, TRPV1, TRPV4, TSPO, VCAM1, VDR, VEGFA, XBP1
